Paper: PMC5415776 (part 1 of 2)
Source: Rummagene, which extracts columns of genes from supplementary tables. Genes are given as human symbols even where the study used another organism, and not in the table's order.

Column: 13148_2017_Article_344.nxml--UCSC_gene_name
Caption: methylation data previously obtained from 15 morbidly obese individuals before and after gastric bypass [3**2**]  Top 20 CpG sites by magnitude of DNA methylation difference between subcutaneous and omental adipose tissue at each time pointIntergenicISL2ATP2C2HOXC4TBX1CAMTA1OPCML
Genes (6): ATP2C2 CAMTA1 HOXC4 ISL2 OPCML TBX1

Column: 13148_2017_344_MOESM11_ESM.csv--UCSC_RefGene_Name
Caption: identified 8624 CpG sites (mapping to 4066 genes) with positive merit scores (Additional file **11**)  Annotated data for the 8624 CpG sites with a positive merit score in the combinatorial algorithm analysis after weight loss. Illumina probe ID, gene symbol, gene region and chromosomal location (as Illumina 450K manifest) are shown along with methylation statistics. OM_mean_beta and AB_mean_beta present mean beta values for omental (OM) and abdominal subcutaneous (AB) adipose, respectively. Merit score and ranking are also provided. (CSV 655 kb)
Genes (2190): AACS AAK1 ABAT ABCA3 ABCA4 ABCA7 ABCC3 ABCF3 ABHD14A ABHD15 ABHD17C ABHD6 ABI3BP ABRACL ABTB2 ABTB3 ACADS ACBD6 ACKR3 ACOT4 ACRBP ACSBG2 ACSL5 ACTN4 ACVR1B ADAM10 ADAM11 ADAM32 ADAMTS10 ADAMTS12 ADAMTS17 ADAMTS2 ADAMTS8 ADAMTSL5 ADAP1 ADARB2 ADCY2 ADCY9 ADCYAP1R1 ADGRA1 ADGRA2 ADGRB1 ADGRB2 ADGRD1 ADGRF5 ADM ADPRH ADSS1 AFG2A AGBL4 AGO1 AGPAT4 AGPS AGRN AGT AGXT AHCYL1 AHDC1 AHR AHRR AIF1L AKAP12 ALDH1A3 ALDH2 ALDOC ALLC ALOX12 ALOX5 ALOX5AP ALPK3 ALX3 ALX4 AMBRA1 AMZ1 ANGPT1 ANGPT4 ANGPTL6 ANK1 ANK2 ANKDD1A ANKH ANKLE2 ANKRA2 ANKRD11 ANKRD13A ANKRD29 ANKRD35 ANKRD37 ANKS4B ANO10 ANO8 ANO9 ANP32B ANPEP ANXA5 AOC3 AOPEP AP1S1 AP2A2 AP3B1 AP4M1 AP5Z1 APC2 APOA4 APOBR APOD APOE APOL6 APOM APPL2 AQP12B ARAP3 ARFGEF1 ARHGAP10 ARHGAP12 ARHGAP15 ARHGAP22 ARHGAP27 ARHGAP31 ARHGAP45 ARHGDIA ARHGEF10 ARHGEF16 ARHGEF28 ARID2 ARID5B ARK2C ARL11 ARL14 ARL3 ARL6IP5 ARL9 ARMC12 ARNT2 ARPP21 ARSG ART1 ART4 ASAP1 ASB18 ASIC2 ASIP ASPHD1 ASPSCR1 ATG2B ATG9B ATP10A ATP2C2 ATP4B ATP6V0E1 ATP6V1B1 ATP8A2 ATP9B AXIN2 B3GALT4 B3GLCT B3GNT3 B3GNT8 B4GALNT4 B4GALT1 B4GALT2 BAG3 BAHCC1 BAIAP2L1 BAP1 BBLN BBS1 BBS2 BCL3 BDKRB1 BDKRB2 BEAN1 BEGAIN BFSP2 BGLAP BHLHE40 BHMT BICC1 BLK BLM BLOC1S5 BLVRB BMAL2 BMP15 BMP7 BMPER BMPR1A BMPR1B BNC1 BNIP3 BPIFB6 BRD2 BRD4 BRD7 BRINP2 BRSK1 BRSK2 BSND BST2 BTBD16 BTBD18 BTBD19 BTBD2 BTD BTNL2 BTNL9 C10orf90 C10orf95 C11orf24 C11orf91 C18orf32 C1GALT1 C1QA C1QL4 C1QTNF12 C1QTNF8 C1orf159 C1orf174 C1orf21 C1orf74 C2CD4B C3AR1 C3orf52 C5AR2 C8orf74 C9orf50 CA4 CABLES2 CABP7 CACHD1 CACNA1B CACNA1E CACNA2D4 CALHM6 CALM2 CALML3 CAMK4 CAMKV CAMTA1 CAPN1 CAPN15 CAPZB CARD10 CARD11 CARD14 CARMIL1 CARMIL3 CARS2 CASD1 CATIP CATSPER4 CAVIN1 CBFA2T3 CBLN4 CBY2 CC2D2A CCDC102A CCDC12 CCDC146 CCDC149 CCDC17 CCDC175 CCDC27 CCDC3 CCDC33 CCDC40 CCDC60 CCDC70 CCDC71 CCDC73 CCDC74A CCDC85A CCDC85C CCDC88B CCDC88C CCDC9B CCL1 CCL16 CCL17 CCL24 CCN1 CCN2 CCND1 CCNG2 CCNI2 CCNP CCR4 CD163L1 CD164L2 CD22 CD28 CD48 CD7 CD81 CDC20 CDC42BPG CDC6 CDH13 CDH22 CDK2AP1 CDKN2AIP CDX1 CDX4 CDYL2 CEACAM16 CELA1 CELA2B CELF1 CELF6 CELSR1 CELSR2 CELSR3 CEP72 CER1 CERS4 CERS6 CFAP100 CFAP107 CFAP20DC CFAP43 CFAP54 CFAP73 CFAP74 CFAP77 CFAP95 CFH CFI CGN CGNL1 CHCHD5 CHCHD6 CHCT1 CHD1L CHD5 CHD6 CHD7 CHD9 CHGA CHN2 CHRD CHRNA2 CHRNA4 CHST15 CHSY1 CIDEC CIITA CILP2 CIMAP1D CIMIP5 CIT CLCN1 CLDN1 CLDN15 CLDN6 CLEC16A CLEC3B CLEC4F CLIC1 CLIC3 CLIC5 CLK3 CLMP CLN6 CLN8 CLPSL1 CLYBL CMIP CNEP1R1 CNGA4 CNIH1 CNIH3 CNP CNTN4 CNTNAP2 COG3 COG7 COL15A1 COL16A1 COL18A1 COL1A1 COL1A2 COL20A1 COL22A1 COL23A1 COL24A1 COL26A1 COL27A1 COL4A2 COL4A4 COL5A1 COL5A2 COL6A1 COL9A1 COL9A2 COMMD3 COMP COPZ1 CORO7 COX19 COXFA4L2 CPA2 CPEB4 CPLANE1 CPNE9 CPOX CPSF2 CPXCR1 CRABP2 CRACD CRACDL CRADD CRAMP1 CRB2 CRLF1 CRTAC1 CRYAA CRYBA4 CRYGA CRYGC CRYGD CRYL1 CSMD1 CSMD2 CSNK1G2 CSNK2B CSRNP1 CT83 CTCFL CTHRC1 CTNND2 CTSO CTSS CTSZ CUBN CUL1 CUX2 CX3CL1 CXCL13 CXCL14 CXCL2 CXCL6 CYB561D2 CYGB CYP11A1 CYP17A1 CYP26C1 CYP2F1 CYP2W1 CYRIA CYSTM1 CYTH3 CYTH4 DAB1 DAB2IP DACT3 DAGLA DAPK2 DAPK3 DCBLD1 DCBLD2 DCHS1 DCLK3 DCP1B DDN DDX60 DEFA4 DEFA5 DEGS2 DENND2A DENND3 DENND5A DES DFFB DGAT1 DHCR24 DHRS7C DHX29 DHX33 DIP2C DIPK1A DISP2 DISP3 DKK2 DKK4 DLC1 DLG2 DLG5 DLGAP2 DLL4 DLX3 DMRT3 DMRTB1 DMWD DNAAF1 DNAAF5 DNAAF9 DNAH10 DNAH11 DNAH14 DNAH9 DNAI2 DNAJB13 DNAJB6 DNAJB8 DNAJC11 DNAJC5 DNAJC5G DNASE1 DNER DNPEP DOC2A DOCK2 DOCK5 DOCK6 DOK4 DOK6 DPF1 DPM2 DPP9 DPPA3 DPPA4 DPRX DPYSL2 DPYSL3 DRAXIN DRC12 DRC7 DRD4 DSCAM DSCAML1 DTHD1 DTX1 DUS1L DUSP5 DVL2 DYM DYNC1H1 DYNC2I1 DYNLT5 EBF1 EBF2 EBF3 EBF4 ECI1 EEFSEC EEIG2 EEPD1 EFCAB12 EFCAB14 EFNA2 EFR3A EFR3B EGFR EHBP1L1 EHD1 EIF1 EIF2S2 EIF5A2 EIPR1 ELFN1 ELK3 ELL ELL2 EMSY EMX1 EN1 ENPP1 ENPP6 ENPP7 ENTHD1 ENTREP2 EOGT EPAS1 EPHB1 EPN3 EPPK1 EPS15L1 EPS8 EPX ERC2 ERGIC1 ERI3 ERICH1 ERMP1 ESAM ESPNL ESRRG ESYT2 EVC EVL EVPL EXD3 EXOC3 EXOC3L4 EXOC6 EXOC6B EXT1 EXTL3 EYS F10 F2RL3 FA2H FAAP20 FABP6 FABP9 FAM107B FAM110C FAM110D FAM120B FAM131C FAM135B FAM167B FAM168A FAM171A1 FAM193A FAM20A FAM20C FAM3D FAM50B FAM53A FAM53B FAM78A FARP1 FARS2 FASLG FAT1 FAT3 FATE1 FAXC FBLIM1 FBN1 FBN2 FBN3 FBRSL1 FBXL18 FBXL19 FBXO2 FBXO40 FBXO41 FBXW7 FCER2 FCRL2 FERMT1 FEV FGD2 FGD6 FGF11 FGF12 FGF18 FGF19 FGF23 FGF6 FGFBP2 FHIP2B FIG4 FIGNL2 FKBPL FLT1 FLVCR2 FMN1 FMN2 FMNL1 FMOD FNDC11 FNDC7 FOXD4 FOXF1 FOXH1 FOXI2 FOXJ3 FOXK1 FOXK2 FREM2 FREY1 FRMD4A FRMD4B FSTL4 FUBP3 FURIN FUT4 FXYD7 FZD2 FZD9 GABRQ GABRR2 GABRR3 GAK GAL3ST2 GAL3ST4 GALNS GALNT14 GALNT15 GALNT17 GALNT18 GALNT6 GALNT7 GALNT9 GALNTL6 GAPDHS GAREM2 GARRE1 GAS7 GATA4 GATA5 GATA6 GATAD2A GBF1 GBGT1 GBP6 GCG GCLM GCM2 GCNT3 GDF3 GDF6 GDPD5 GEMIN4 GET4 GFOD1 GGCT GGT7 GHR GJB2 GJD4 GLDC GLDN GLI2 GLOD4 GLP1R GLTP GMDS GMEB2 GMIP GMPR GNAT2 GNB1L GNB3 GNG7 GNG8 GNGT2 GNL1 GNL2 GOLGA3 GOLGA4 GORASP1 GORASP2 GOT2 GP1BA GP5 GP9 GPA33 GPAM GPC6 GPD1L GPIHBP1 GPR132 GPR152 GPR158 GPR15LG GPR160 GPR37 GPR39 GPR4 GPR68 GPRIN1 GPRIN2 GPSM1 GPT GPX3 GRAMD1B GRAP GRB10 GREB1 GRHL1 GRID2 GRIK3 GRIK4 GRIK5 GRIN2B GRIP1 GRK1 GRK3 GRK5 GRK7 GRM4 GRM8 GRN GRTP1 GSDMA GSE1 GTF2E1 GTF2H4 GTF3C1 GUCA2A GZMM H2BC11 H2BC5 H6PD HADHB HARS1 HAUS6 HBQ1 HBZ HCAR1 HCLS1 HCN2 HCN4 HCRT HDAC2 HDAC4 HDHD2 HEBP1 HECTD4 HECW1 HEG1 HEMK1 HES1 HGFAC HIC2 HID1 HIVEP2 HK3 HLA-DOA HLA-DPB1 HMGXB3 HMHB1 HNF1A HOMER1 HOXA2 HOXA3 HOXA4 HOXA5 HOXA6 HOXA7 HOXA9 HOXB1 HOXB2 HOXB3 HOXB9 HOXC11 HOXC4 HOXC9 HOXD10 HOXD3 HOXD8 HOXD9 HPCAL4 HPDL HSD17B2 HSD17B7 HSPA12A HSPA2 HSPG2 HTR3C HTRA1 HTRA3 HTT HYDIN IBA57 IBTK ICAM1 ICAM5 IER5 IFT140 IGDCC3 IGDCC4 IGF1R IGF2BP3 IGFBP2 IGFBP4 IGFBPL1 IGHMBP2 IGSF21 IL17REL IL2RA IL2RB IL34 ILDR2 INHBB INIP INO80E INPP5A INPP5E INSL4 INSL5 INTS11 IPPK IQGAP2 IQSEC1 IQUB IRF8 IRS1 IRS2 IRX1 IRX3 IRX6 ISG15 ISL1 ISL2 ISX ITCH ITGA1 ITGA11 ITGA2 ITGA8 ITGA9 ITGAD ITGAE ITGBL1 ITLN1 ITLN2 ITPKB JAK1 JAKMIP3 JAM3 JAML JARID2 JAZF1 JPH3 JTB KANK2 KANK3 KANSL1 KAT2A KAT6B KBTBD11 KCNA4 KCNA6 KCNB1 KCNC1 KCNG1 KCNH3 KCNIP1 KCNIP4 KCNJ12 KCNJ6 KCNK2 KCNK3 KCNK5 KCNK6 KCNN1 KCNT2 KCTD18 KCTD5 KDELR1 KDM2B KDM4B KEL KHDC1 KHDRBS3 KIAA0513 KIF1A KIF1B KIF21A KIF26A KIF26B KIF5C KIF6 KIFC1 KLF12 KLF15 KLF4 KLHDC7B KLHDC8A KLHL18 KLHL21 KLHL23 KLHL26 KLHL29 KLHL30 KLHL32 KLHL33 KLHL42 KLHL6 KLHL8 KLK1 KLK14 KLRG2 KLRK1 KNCN KNDC1 KPRP KPTN KRT19 KRT33A KRT36 KRT6C KRT7 KRT75 KRT78 KRT79 KRT8 KRT82 KRT86 KRT9 KRTAP5-9 KRTAP9-2 KSR1 KSR2 KXD1 LAD1 LAMA5 LAMB1 LAMC1 LAMP5 LAPTM4B LARP1 LASP1 LAYN LCN10 LCN15 LCP2 LDLRAD2 LEFTY2 LETM1 LGALS3BP LIMD2 LIME1 LIMS1 LINGO3 LINGO4 LIPC LIPF LIX1 LMAN1L LMCD1 LMF1 LMO1 LMTK1 LMX1A LMX1B LOC728743 LOXHD1 LOXL2 LPAR3 LPCAT1 LPIN1 LPP LRATD2 LRCH3 LRFN2 LRFN3 LRGUK LRMDA LRP11 LRP5 LRRC1 LRRC14 LRRC47 LRRC4B LRRC55 LRRC56 LRRC66 LRRC73 LRRC74A LRRC8C LRRK1 LSM2 LSP1 LTBP2 LTBP4 LTO1 LUM LY6G6D LYPD6 LYPLA1 LZTS1 LZTS2 M1AP MAB21L4 MACO1 MACROD1 MAD2L2 MAFK MAGI2 MALL MAML2 MAML3 MAMSTR MAN1C1 MAN2A2 MAP1S MAP2K1 MAP3K12 MAP3K14 MAP3K5 MAP3K6 MAP3K9 MAP4K3 MAP7 MAPK12 MAPK13 MAPK15 MAPK4 MAPK8IP1 MAPRE3 MARF1 MATK MB21D2 MBTPS1 MC1R MCAM MCEMP1 MCF2L2 MCPH1 MDC1 MDGA2 MED10 MED16 MEGF11 MEGF6 MEIS1 MEOX2 MESP2 METRN METRNL METTL22 MFF MFSD6 MGMT MGST2 MIB1 MICA MICALL2 MIDEAS MIER2 MISP MITF MKLN1 MMP21 MMP27 MMP3 MMP9 MMS19 MNAT1 MOGAT2 MOGAT3 MORN1 MORN3 MOXD1 MPPED1 MR1 MRAP2 MRGPRD MRGPRX3 MRM3 MRPL2 MRPS35 MSH3 MSI1 MSI2 MT1A MT1H MT1M MT1X MTCH1 MTF1 MTHFD1L MTMR4 MTOR MTPAP MTSS1 MTUS2 MUC2 MUC21 MUC5B MUC6 MUCL3 MXD4 MXRA8 MYEF2 MYH10 MYH7 MYH9 MYL10 MYO10 MYO15A MYO15B MYO5C MYOC MYOG MYOM2 MYT1L N4BP3 NACC1 NADK NAGLU NALCN NALF1 NANOS3 NARS1 NAT14 NAT8 NAV2 NAV3 NBEA NBEAL2 NBPF9 NCLN NCOA2 NDST4 NDUFAF6 NDUFS6 NEBL NECAB1 NEK9 NELFA NEU1 NEURL1 NEURL1B NFAM1 NFATC2 NFE2L3 NFIB NFIX NFYB NGFR NHEJ1 NHERF1 NHSL1 NHSL3 NIBAN1 NID1 NIFK NINJ2 NIPAL2 NIPSNAP3B NKAIN2 NKAIN3 NKD1 NKD2 NKX2-3 NKX3-1 NKX6-3 NLGN2 NLN NLRC3 NMNAT2 NMRK2 NMT1 NOC2L NODAL NOL4 NOM1 NOTCH1 NOTCH2 NOTCH4 NPAS2 NPDC1 NPFFR1 NPHP4 NQO2 NR5A1 NRBF2 NRBP2 NRG1 NRM NRN1 NRROS NRSN1 NRTN NSD1 NSMCE2 NT5C1A NTAN1 NTM NTN3 NUBP1 NUCLEOLIN NUDCD3 NUDT18 NUGGC NUP210 NUTF2 NXN NYAP2 OBSCN OCA2 OCM2 ODAD4 OLFM1 OLFM3 OLFML2A OPLAH OPRD1 OR1G1 OR2B11 OR2B3 OR51E1 OR51G2 OR52H1 OR5V1 OR6M1 OR8U8 ORC2 OSBPL10 OSBPL6 OSR1 OTOF OTOP3 OTOR OTUB2 OTX1 OXR1 P2RX1 PACSIN1 PADI2 PAFAH2 PAGE4 PAK2 PANX1 PAPLN PAPPA2 PAQR3 PAQR7 PARD3 PARG PARP10 PARP12 PARVA PASK PAX1 PAX6 PAX9 PBK PBX2 PCBD1 PCCB PCDH1 PCGF3 PCIF1 PCNT PCOLCE PCP2 PCSK2 PDCD1 PDE7B PDGFB PDHA1 PDXK PDZD2 PDZD7 PDZK1 PEA15 PEAR1 PEBP4 PER3 PEX14 PF4 PGLYRP1 PGLYRP2 PGP PHACTR1 PHB1 PHC2 PHLDB3 PIEZO1 PIGR PIK3AP1 PIK3C2B PIK3C2G PIK3CD PIP4K2A PIP4K2B PIP4P2 PIPOX PITPNM2 PITX1 PITX3 PKNOX2 PKP3 PLA2G4D PLBD1 PLCB2 PLCD1 PLCH2 PLCL2 PLD4 PLEKHA6 PLEKHA7 PLEKHA8 PLEKHF2 PLEKHG1 PLEKHG4B PLEKHG7 PLEKHH2 PLEKHM3 PLEKHO1 PLPBP PLSCR3 PLVAP PLXNA1 PLXNA2 PM20D1 PNMA8B PNOC PODN POLR2B POLR2L POM121C PON1 PON3 POR POU2AF2 POU2F2 PPCDC PPFIA4 PPFIBP2 PPIH PPM1F PPM1J PPM1L PPP1CC PPP1R10 PPP1R14A PPP2R2C PPP3CC PRAG1 PRCD PRDM1 PRDM11 PRDM2 PRDM6 PRDM9 PRICKLE2 PRIM2 PRKAG2 PRKAG3 PRKCA PRKCE PRKCG PRKD1 PRMT2IP PRMT8 PRODH PROS1 PRPF38B PRPF40B PRPF6 PRPH PRPSAP1 PRR15L PRR32 PRR5L PRRC1 PRRC2A PRRT1 PRRX2 PRSS16 PRSS36 PRTG PRTN3 PSD PSKH2 PSMB4 PSMB7 PSMD11 PSME3IP1 PSORS1C1 PSPN PTDSS2 PTGDR2 PTGDS PTGER1 PTGES PTGIR PTH1R PTN PTPN11 PTPN6 PTPRE PTPRN PTRH2 PVALB PXDC1 PXDN PYDC2 PYGO1 PYROXD2 QPCT QSOX2 QTGAL QTMAN R3HCC1 RAB11B RAB11FIP2 RAB11FIP3 RAB11FIP4 RAB11FIP5 RAB18 RAB19 RAB25 RAB32 RAB36 RAB3B RAB3C RAB40B RAB40C RAB7A RACK1 RAD52 RAD9A RADIL RAI1 RALB RALBP1 RALGPS1 RAN RAPGEF4 RASA3 RASAL1 RASAL3 RASD2 RASGEF1A RASGEF1B RASIP1 RAX2 RBBP8NL RBFOX3 RBM20 RBM24 RBM3 RBM44 RBM46 RBP5 RBPMS2 RBX1 RCC2 RCN3 RCOR1 REM2 REXO1 RFX1 RFX8 RGL1 RGS10 RGS14 RGS17 RGS22 RGS6 RHBDF1 RHBDL1 RHBDL3 RHO RHOD RHOG RHOJ RIMBP2 RIMKLB RIMS3 RIN2 RING1 RIPK3 RLBP1 RMND5B RNASE2 RNASE6 RNASET2 RND2 RNF111 RNF130 RNF144B RNF2 RNF207 RNF220 ROBO3 ROCK2 RORA RORC RP1L1 RPH3AL RPL22 RPL24 RPN1 RPS6KA1 RPS6KA2 RRAGD RRAS RRM2 RTF2 RTKN2 RTL1 RTN4RL1 RTP5 RUNX3 RXRA RXRB RYR2 S100A11 S100A3 S100A5 S100A9 S100P S1PR1 SACK1D SACK1E SAMD11 SAMD13 SAP25 SASH1 SATB1 SAXO5 SBF2 SBK1 SBK2 SBNO2 SCAF11 SCAF8 SCARA3 SCFD2 SCGB3A1 SCHIP1 SCML4 SCN8A SCN9A SCNN1A SCOC SCRT2 SCT SCTR SCUBE1 SCUBE3 SDF2 SDHA SDHAF1 SDK1 SDK2 SDR9C7 SEC14L3 SEC16A SEC61A1 SECTM1 SELENOO SEMA3G SEMA4B SEMA5A SEMA6A SEMA6B SERINC5 SERPINA5 SERPINB1 SERPINB13 SERPINF1 SERPINH1 SESTD1 SETD1A SETD1B SETD7 SFN SFRP1 SFSWAP SFXN1 SFXN3 SGK1 SGMS1 SGPP2 SH2B2 SH2D4B SH3BGRL3 SH3BP2 SH3BP4 SH3PXD2B SH3RF2 SH3RF3 SH3TC2 SHANK2 SHANK3 SHC2 SHF SHISA5 SIDT1 SIDT2 SIGLEC9 SIM1 SIM2 SIT1 SKI SKIC2 SKIDA1 SLAIN2 SLC10A4 SLC11A2 SLC12A7 SLC12A8 SLC16A5 SLC17A1 SLC19A1 SLC19A2 SLC1A2 SLC20A2 SLC22A11 SLC22A14 SLC22A24 SLC22A8 SLC24A5 SLC25A18 SLC25A22 SLC25A29 SLC25A38 SLC25A41 SLC25A43 SLC25A47 SLC27A3 SLC27A4 SLC29A3 SLC33A2 SLC34A2 SLC35A3 SLC35D1 SLC35F3 SLC37A1 SLC38A2 SLC38A3 SLC38A7 SLC39A8 SLC43A2 SLC44A2 SLC45A1 SLC45A3 SLC45A4 SLC46A1 SLC47A1 SLC49A3 SLC4A11 SLC51B SLC5A12 SLC60A1 SLC6A18 SLC6A3 SLC7A14 SLC7A4 SLC7A8 SLC9A3 SLC9D1 SLCO2A1 SLCO4A1 SLFN12L SLIRP SLIT1 SLITRK5 SLN SMCHD1 SMCP SMPD3 SMPDL3A SMYD4 SND1 SNN SNORC SNTB1 SNTB2 SNTG1 SNTG2 SNW1 SNX24 SNX25 SNX29 SNX8 SOBP SOCS7 SOHLH2 SORCS2 SORL1 SORT1 SOWAHC SOX18 SOX5 SOX7 SOX8 SP2 SP5 SP6 SP9 SPAG4 SPAG5 SPDEF SPEG SPMIP3 SPNS2 SPNS3 SPOCD1 SPOCK2 SPPL3 SPRED2 SPRING1 SPSB1 SPSB4 SPTB SPTBN1 SPTBN2 SPTBN4 SPTBN5 SPTLC2 SRC SRCIN1 SRF SRFBP1 SRL SRRM3 SSBP2 SSH1 SSH2 SSU72 SSUH2 ST14 ST3GAL2 ST6GALNAC1 ST8SIA2 ST8SIA5 STAC STAG1 STARD10 STARD9 STAT5A STIMATE STK24 STK3 STK32C STK40 STMN1 STOML1 STPG1 STX11 STX3 STX5 STX8 STYXL1 SUCNR1 SUGCT SUGP2 SUN2 SUSD4 SUSD5 SUSD6 SVIL SYCE2 SYCN SYNDIG1L SYNE3 SYNGR2 SYNJ2 SYT13 SYT17 SYT2 SYT4 SYT7 SYT8 SYTL1 SYTL3 TACR2 TACSTD2 TADA2B TAF11 TAF13 TAF4 TAFA1 TAFA5 TARBP1 TARS1 TAS1R3 TASOR2 TAX1BP3 TBC1D1 TBC1D16 TBC1D22A TBC1D24 TBC1D8 TBC1D9 TBCA TBCD TBKBP1 TBL1XR1 TBPL1 TBX15 TBX18 TBX4 TBX6 TCEA2 TCERG1L TCF15 TCF21 TCF25 TCF7L1 TCIRG1 TCP10L TEAD1 TECPR1 TECPR2 TEKT5 TELO2 TENM2 TENM4 TEP1 TESPA1 TET3 TEX261 TEX38 TFAP2B TFAP2E TFAP4 TFCP2L1 TFF1 TFR2 TGIF2 TGM1 THAP12 THBS3 THSD7B THY1 TIGD5 TIMM10B TIMP2 TINAGL1 TLCD3B TLE1 TLE5 TLL2 TLN2 TLR7 TLR9 TLX1 TM4SF1 TM4SF18 TMC2 TMC3 TMC8 TMCC2 TMCO6 TMEM117 TMEM120B TMEM121 TMEM132B TMEM132C TMEM132E TMEM140 TMEM156 TMEM163 TMEM167A TMEM184A TMEM184C TMEM200C TMEM233 TMEM266 TMEM273 TMEM40 TMEM45A TMEM52 TMEM63A TMEM63B TMEM74B TMEM89 TMF1 TMOD3 TMPRSS13 TMPRSS5 TMPRSS6 TMPRSS9 TMTC1 TNFAIP3 TNFAIP8 TNFRSF1A TNFRSF1B TNFRSF4 TNFRSF8 TNR TNRC18 TNS1 TNS3 TNS4 TNXB TOLLIP TOMM20L TOP1MT TOR3A TOR4A TOX TP53AIP1 TP73 TPM3 TPPP TPSD1 TPST2 TRADD TRAF7 TRAK1 TRAM1L1 TRANK1 TRAP1 TRAPPC12 TRAPPC6A TREM1 TREML1 TRHDE TRIB3 TRIM15 TRIM26 TRIM27 TRIM29 TRIM40 TRIM47 TRIO TRMT61A TRMT9B TRPC3 TRPM1 TRPM2 TRPM5 TRPS1 TRRAP TSBP1 TSHZ2 TSKU TSNARE1 TSPAN18 TSPAN8 TSSC4 TTBK1 TTBK2 TTC17 TTC24 TTC7A TTC7B TTLL2 TTLL4 TTLL8 TTYH2 TTYH3 TUB TUBB TULP1 TUT1 TWIST2 TXLNB TXNDC11 TYK2 TYRO3 UBASH3B UBC UBE2D4 UBE2E2 UBE2O UBE2QL1 UBE2R2 UBR2 UCHL1 UCN3 UCP1 UNC5B UNC5C UNG UQCC2 UQCC4 URB1 USH1G USP10 USP13 USP36 USP7 UST UTP20 UTP25 UXS1 VAC14 VAT1 VAT1L VAX2 VGLL3 VIL1 VIPR2 VKORC1L1 VPS37B VSTM4 VWA3A VWA3B VWA5B2 VWF WASHC4 WDFY2 WDFY4 WDR20 WDR27 WDR37 WDR38 WDR59 WDR72 WDR86 WDR97 WFDC6 WFIKKN2 WHR1 WNK4 WNT1 WNT10B WNT11 WNT3 WNT5A WNT6 WNT7A WNT7B WNT9A WRAP73 WSCD2 WWC2 WWOX XIRP1 XKR7 XPO6 XPOT XRRA1 XXYLT1 XYLB XYLT2 YARS1 YBX2 YDJC YEATS4 YIF1A YIPF2 YPEL2 YTHDC2 ZBED8 ZBTB18 ZBTB26 ZBTB34 ZBTB46 ZBTB7B ZBTB7C ZC3H12C ZC3H12D ZC3H15 ZC3H18 ZC3H3 ZC3H4 ZC3H6 ZCCHC12 ZCCHC14 ZDHHC1 ZFHX4 ZFP41 ZFPM1 ZFPM2 ZFTA ZFYVE1 ZFYVE28 ZG16 ZHX2 ZHX3 ZKSCAN1 ZMIZ1 ZNF185 ZNF215 ZNF217 ZNF236 ZNF248 ZNF280B ZNF280C ZNF296 ZNF341 ZNF362 ZNF423 ZNF429 ZNF467 ZNF469 ZNF474 ZNF527 ZNF536 ZNF541 ZNF598 ZNF608 ZNF653 ZNF668 ZNF69 ZNF7 ZNF710 ZNF75D ZNF775 ZNF783 ZNF786 ZNF787 ZNF823 ZNF827 ZNF836 ZNF878 ZNRF1 ZP2 ZSCAN10 ZSCAN4 ZSWIM4 ZYG11A ZYG11B

Column: 13148_2017_344_MOESM9_ESM.xlsx-Trait_tissue_correlations_p001-UCSC_RefGene_Name
Caption: Δbeta and ΔHDL for four sites within 1061 bp of each other in ISL2 (cg06375**9**)  Summary of Pearson’s correlation data passing a P ≤ 0.001 threshold for comparison of Δbeta (subcutaneous adipose vs omentum) and Δclinical trait (before vs after weight loss). (XLSX 19 kb)
Genes (18): ADARB2 CAMTA1 CLDN1 FUT4 GALNT9 HOXC4 HUNK ISL2 OPCML PDE4D PITX2 REX1BD SORBS2 TBX4 TBX5 ZFP37 ZMAT3 ZNF267

Column: 13148_2017_344_MOESM10_ESM.csv--UCSC_RefGene_Name
Caption: score estimates a site’s relative ability to distinguish among sample tissue classes (Additional file **10**)  Annotated data for the 4900 CpG sites with a positive merit score in the combinatorial algorithm analysis before weight loss analysis. Illumina probe ID, gene symbol, gene region and chromosomal location (as Illumina 450K manifest) are shown along with methylation statistics. OM_mean_beta and AB_mean_beta present mean beta values for omental (OM) and abdominal subcutaneous (AB) adipose, respectively. Merit score and ranking are also provided. (CSV 310 kb)
Genes (1291): A4GALT AACS ABCA13 ABCC2 ABCC4 ABLIM3 ABRACL ABT1 ABTB3 ACAP3 ACKR3 ACO1 ACSL5 ACTC1 ADAM11 ADAM32 ADAMTS16 ADAMTS17 ADAMTS2 ADAMTS9 ADAMTSL2 ADAMTSL3 ADAP1 ADARB2 ADCY9 ADGRA1 ADGRB1 ADGRD1 ADIRF ADISSP AEBP1 AGAP3 AGO4 AGPAT4 AGRN AHCY AHNAK2 AHRR AKR1B15 ALDH1A3 ALK ALPK2 ALPK3 ALX3 ALX4 AMOTL1 ANGPT4 ANKH ANKLE2 ANKRD11 ANKRD31 ANKRD46 ANKRD6 ANKS1A ANO10 ANO8 ANPEP ANTXR2 AOPEP AP1M2 AP1S1 AP2A2 APC2 APOA4 APOB APOBEC3D APOC1 APOC3 APOM AQP1 ARAP2 ARHGAP12 ARHGAP21 ARHGAP22 ARHGAP45 ARHGDIG ARHGEF10 ARHGEF16 ARHGEF28 ARID3C ARMC9 ART1 ASAP1 ASCL2 ASIC2 ASIP ASPSCR1 ATG9B ATL3 ATP10A ATP10B ATP4B ATP6V1G1 ATP8A2 ATXN7L1 AUNIP AXIN2 B3GALT4 B3GNT3 B4GALNT3 B4GALNT4 BAHCC1 BAIAP2L1 BARX1 BCAT1 BEGAIN BHMT BLK BNIP3 BRD3 BRINP2 BRSK1 BSND BTBD16 BTBD3 BTNL9 C10orf90 C10orf95 C11orf16 C1QL4 C1QTNF12 C1orf159 C1orf74 C2CD4A C2orf72 C9orf50 CA4 CABP7 CACNA2D4 CALHM3 CALML3 CALR3 CAMTA1 CAPG CAPN12 CAPZB CARD11 CASKIN1 CBLN2 CCDC116 CCDC146 CCDC167 CCDC175 CCDC181 CCDC183 CCDC33 CCDC40 CCDC57 CCDC6 CCDC73 CCDC85C CCDC88C CCDC91 CCL24 CCM2L CCN5 CCNF CCNI CD1C CD300LG CD36 CD7 CD93 CDH13 CDH5 CDH6 CDHR1 CDK14 CDR2L CELF2 CELSR1 CELSR2 CEP128 CES3 CFAP251 CFAP43 CFAP74 CFAP95 CFB CFI CGNL1 CHAF1B CHCHD6 CHCT1 CHD5 CHDH CHMP4C CHPF2 CHRNA9 CHRNB1 CHST1 CHST15 CHST6 CHSY1 CHTF18 CIMAP1D CIMIP1 CIT CKMT1B CLASP2 CLDN1 CLEC16A CLEC2L CLEC3B CLIC3 CLN5 CLPSL1 CLYBL CMIP CMPK2 CMTM8 CNIH3 CNOT12 CNOT8 CNTNAP5 COBL COL18A1 COL22A1 COL23A1 COL24A1 COL4A1 COL5A1 COL6A1 COL9A2 COMMD3 COX10 COX6B2 COXFA4L2 CPA1 CPAMD8 CPLX1 CPNE4 CPNE8 CPNE9 CPXM2 CRACDL CRADD CRIM1 CRISPLD2 CRLF1 CRTAP CRY1 CRYGN CRYL1 CTBS CTCFL CTSO CTSW CTSZ CTTNBP2 CTU1 CUEDC1 CUX2 CX3CL1 CXCL13 CXXC5 CYB561 CYGB CYP26C1 CYP3A7 CYTH3 DAAM1 DARS2 DDN DDX10 DENND11 DENND2A DENND3 DENND5A DHCR24 DHRS7 DHRS7C DIP2C DIXDC1 DLC1 DLGAP2 DLX3 DNAH11 DNAH2 DNAH6 DNAH8 DNAJB1 DNAJC11 DNAJC15 DNAJC17 DNPEP DOC2A DOCK1 DOCK2 DOCK3 DOCK5 DOT1L DPPA3 DPYSL2 DPYSL3 DRAXIN DSCAM DSCAML1 DSG2 DUOXA2 DUSP26 DUSP9 E2F1 E2F2 EBF3 EBF4 ECE1 ECEL1 ECHDC2 ECSCR EDAR EDC4 EEF1A2 EEF1AKMT1 EEFSEC EFNA2 EFNB1 EFR3B EGFLAM EGR3 EHBP1L1 EHD1 EHD2 EHD4 EIF5A2 ELFN1 EN1 ENGASE ENPP7 ENTPD1 ENTPD3 ENTREP2 EOGT EP400 EPB41L4A EPHA8 EPHB1 EPN3 EPPK1 ERGIC1 ERI1 ERMN ERO1A ESAM ESPN ESRRB ESRRG ETV7 EVPL EXOC2 EXOC4 EXOC6 EXT1 EYS F11 F2 F2RL3 FAAP20 FABP1 FABP2 FABP9 FAM168A FAM193A FAM20C FAN1 FARP1 FAT3 FBN3 FBRSL1 FBXO41 FFAR1 FGD2 FGF11 FGF17 FGF18 FGF19 FGF22 FIGNL2 FIZ1 FKBP5 FLOT1 FLT1 FMN1 FMN2 FNDC11 FNDC5 FOXK1 FPR2 FRMD1 FRMD4A FRZB FSIP1 FSTL1 FSTL4 FUT5 GABRR3 GAL3ST2 GALNT14 GALNT5 GALNT6 GALNT9 GALNTL6 GAPDHS GAREM2 GARIN5B GAS7 GATA4 GATA5 GATA6 GATAD2A GCFC2 GCNT2 GDF3 GDF6 GFOD1 GGN GGT7 GID4 GIMAP1 GIPR GJB2 GJB3 GLI2 GLIS2 GLO1 GMCL2 GMEB2 GNA12 GNAT2 GNG2 GNG7 GNPTG GOLGA3 GOLIM4 GORASP1 GORASP2 GOT2 GP1BA GPA33 GPR137B GPR153 GPR160 GPR20 GPR68 GPRIN1 GPRIN2 GPRIN3 GPSM1 GPT GPX3 GRAMD1B GRB10 GREB1 GREM2 GRID2 GRIK3 GRIN3B GRIP1 GRK1 GRK3 GRK7 GSTP1 GTF3C1 GUCA1A GUCY2D H2BC5 HACD3 HAPLN1 HAPSTR1 HBG2 HBP1 HCK HCN4 HDAC4 HEBP1 HECW1 HEG1 HERC3 HGFAC HIC2 HIVEP2 HK3 HMGXB3 HMOX1 HNF1A HOXA10 HOXA2 HOXA3 HOXA4 HOXA6 HOXA9 HOXB1 HOXB2 HOXC4 HOXC9 HOXD3 HOXD4 HOXD8 HPF1 HRH1 HS3ST6 HS6ST1 HSPG2 HTR1D HTRA1 HTRA3 HTT ICAM5 IER5 IFNGR2 IFT140 IFT20 IGDCC3 IGF1R IGFBP2 IGFL4 IL11 IL16 IL17RD IL19 IL4R ILDR2 INAVA INHBC INPP5A INSL4 IQGAP2 IQGAP3 IQSEC1 IRX1 IRX6 ISL1 ISL2 ITGA11 ITGA2B ITGA8 ITGA9 ITGAD ITGB8 ITPKA ITPKB ITPR2 JAK1 JAK2 JAK3 JAKMIP3 JAM3 JARID2 JAZF1 JMJD1C JPH2 JPH3 KANK3 KANSL1 KAT6B KBTBD11 KCNA4 KCNC1 KCNG1 KCNH3 KCNIP1 KCNJ6 KCNK6 KCNN1 KCNQ1 KDELR1 KDM1B KDM4B KHDRBS3 KIAA0753 KIAA1549L KIF21A KIF26A KIF26B KIF5C KIFC1 KIFC2 KISS1 KLF13 KLHDC8A KLHL29 KLHL30 KLHL36 KLK9 KNCN KNDC1 KPNA6 KPRP KRT19 KRT71 KRT75 KRT78 KRT84 KRT85 KRTAP13-3 KRTAP25-1 KRTAP5-9 KSR2 L3MBTL2 LAMA5 LAMB1 LAMC1 LARP1 LBX2 LCE1E LCN12 LELP1 LEP LETM1 LGALS8 LIPC LIPE LMF1 LMNB1 LMX1A LOXL2 LPA LPCAT1 LPGAT1 LPIN2 LPP LRCH3 LRFN2 LRMDA LRP11 LRP5 LRRC46 LRRC73 LRRC8C LRRK1 LSG1 LTBP2 LTO1 LVRN LY86 LYPD6B MACROD1 MALL MAML3 MAP1S MAP2K3 MAP4K3 MAP7D1 MAPK15 MAPK4 MAST2 MBTPS1 MCF2L MCHR1 MDFI MEGF10 MEGF11 MEGF6 MEIS1 MEOX2 METRNL METTL24 MFSD6 MGMT MIER2 MINDY4 MISP MMP27 MMP3 MOGAT3 MORC3 MORN1 MORN3 MRAP2 MRM3 MRO MRPS14 MRPS2 MRPS35 MRPS6 MSI2 MT1H MT1X MTA1 MTA3 MTMR7 MTOR MTSS1 MUC17 MUC2 MUC21 MUC5B MUC6 MVB12B MYH15 MYLK4 MYO10 MYO15A MYO3A MYOC MYOG MYOM2 MYOM3 MYOZ1 N4BP3 NAALADL2 NADK NAGLU NALCN NALF1 NAV2 NBEA NDUFS8 NEIL1 NELFA NEURL1B NEURL3 NFE2L3 NFIX NFXL1 NFYB NGFR NHERF1 NID1 NIPAL4 NKAIN2 NKAIN3 NKD2 NKIRAS1 NKX2-3 NKX3-2 NMT1 NMUR1 NMUR2 NOC2L NODAL NOS3 NOTCH4 NOXA1 NPAS2 NPLOC4 NSMCE1 NTM NTN4 NUCLEOLIN NUP210 NUP93 NYAP1 OBSCN OCA2 ODF1 OLFM1 OLFM3 OMA1 OPCML OR2B3 OR2D2 OR51G1 OR51G2 OR52B4 OR5I1 OR6N2 ORM1 OSBPL10 OSR1 OTOF OTUD3 OXGR1 OXR1 OXT P2RX3 P4HB PABPC4L PADI2 PAPLN PAPPA2 PAQR5 PAQR7 PARP10 PAX1 PAX9 PDE4D PDE4DIP PDE6A PDXK PDZD2 PDZRN4 PEBP4 PEX5L PFKFB3 PFKP PGA4 PGAM2 PHACTR1 PHAX PHETA2 PHOX2A PHYKPL PIGV PIK3C2G PIK3CB PINX1 PIP4K2A PIP4P2 PIP5K1C PITPNA PITX1 PKD1L3 PKNOX2 PKP3 PLA1A PLA2G4A PLA2G4E PLEKHA6 PLEKHG1 PLOD3 PLXNA1 PMEPA1 PMM2 PNMT POFUT4 POLE POM121C POMGNT2 POMT2 PON1 POU2F2 PPFIA4 PPFIBP2 PPM1H PPP1R12C PPP2R2A PPP2R2C PPP6R2 PRAG1 PREP PREX1 PRIMA1 PRKAB1 PRKAG2 PRKAG3 PRKCA PRKCZ PRMT9 PROS1 PROX1 PRPF6 PRPH2 PRR14L PRR5L PRRC2A PRRT1 PRRT4 PRRX2 PRUNE2 PSKH2 PSMB7 PSMD1 PSORS1C1 PTCHD4 PTCRA PTGER1 PTH1R PTPN4 PTPRE PVALB PXDC1 PYROXD2 QPCT QTGAL QTMAN RAB11FIP4 RAB20 RAB25 RAB37 RAB3A RABAC1 RAD51B RAD9A RADIL RAN RAPGEF2 RAPGEF5 RASA3 RASGRF2 RASSF4 RAX2 RB1 RBBP8NL RBFOX3 RBM20 RBM24 RBM42 RBM48 RBP2 RBPMS2 RCAN2 RCBTB2 RCC2 RCOR1 RERG RFTN1 RFX8 RGS10 RGSL1 RHBDF1 RHBDL3 RHOQ RIIAD1 RIMBP2 RIMKLB RIN2 RIN3 RNASE6 RNASEH2A RND1 RNF111 RNF112 RNF115 RNF2 RNF207 RNF220 RORA RP1L1 RPH3AL RPL24 RPL36A RPP21 RPS6KA2 RRM2 RTKN2 RTN4R RTN4RL2 RXRA RYR2 S100A14 S100A3 S100A5 S100A6 S1PR2 SAAL1 SACK1F SAMD11 SAMD14 SAMSN1 SASH1 SAXO5 SBNO2 SCAF11 SCFD2 SCGB1D4 SCOC SDC3 SDK1 SDK2 SDR9C7 SEC14L2 SEL1L3 SEMA3G SEMA4F SEMA6A SERF2 SERPINA5 SERPINF1 SESTD1 SETD2 SETD7 SFRP1 SFRP4 SFSWAP SFTA2 SGIP1 SGMS2 SH3BGRL3 SH3GL1 SH3PXD2A SH3PXD2B SH3RF1 SH3RF2 SH3RF3 SHANK1 SHANK2 SHANK3 SHC2 SHC3 SHISA9 SHISAL2A SIGLEC9 SIK2 SIM1 SIM2 SIRAL1 SIT1 SKI SLAMF1 SLC11A1 SLC12A7 SLC12A8 SLC16A10 SLC16A5 SLC1A2 SLC1A6 SLC22A17 SLC22A4 SLC22A8 SLC24A3 SLC25A41 SLC25A47 SLC27A3 SLC27A4 SLC2A13 SLC2A8 SLC34A2 SLC35F1 SLC35F3 SLC35F6 SLC38A2 SLC38A8 SLC38A9 SLC39A2 SLC39A4 SLC44A4 SLC45A1 SLC45A3 SLC45A4 SLC47A1 SLC51B SLC6A1 SLC6A3 SLC7A14 SLC7A4 SLC9A1 SLC9A3 SLC9A8 SLCO4A1 SLFN12L SLIT3 SMPD3 SMU1 SNAPC4 SND1 SNORC SNX29 SOBP SOHLH2 SORCS2 SORT1 SOX18 SOX5 SOX9 SP140L SP7 SP9 SPATA33 SPDEF SPEG SPIDR SPIRE2 SPNS2 SPRR2D SPSB3 SPTBN2 SPTLC2 SRCIN1 SRL SRMS SRRM4 SSU72 SSUH2 ST14 ST18 STAC2 STK10 STK32C STK35 STOX2 STS STUM STX6 STX7 SUCNR1 SUGCT SUMO3 SUSD6 SYCN SYNE3 SYNE4 SYNGAP1 SYNJ2 SYPL2 SYT4 SYT5 SYT8 TADA2B TAFA1 TANGO6 TAS1R2 TAS1R3 TBC1D16 TBC1D22A TBC1D24 TBC1D3C TBCD TBX15 TBX18 TBX4 TCAP TCEA2 TCERG1L TCF25 TECTB TEKT5 TENM2 TEX2 TEX261 TEX36 TFAP2B TFAP2E TFAP4 TFF1 TFF3 TGFBI TGM1 TGM4 TGOLN2 THBS2 TINAGL1 TLL2 TLN2 TLR5 TLR9 TMC8 TMCC2 TMEFF2 TMEM120A TMEM132D TMEM132E TMEM150B TMEM154 TMEM163 TMEM200A TMEM233 TMEM248 TMEM268 TMEM33 TMEM40 TMEM52 TMEM63A TMPRSS9 TNC TNFAIP2 TNFAIP3 TNFRSF1B TNFRSF4 TNFRSF8 TNK1 TNNI1 TNPO3 TNR TNS1 TNS3 TNXB TOM1L1 TOMM20L TONSL TOR4A TP53AIP1 TPRG1 TRAK1 TRAPPC12 TRIM15 TRIM16 TRIM26 TRIM27 TRIM29 TRIM40 TRIM46 TRIM50 TRIM63 TRIM67 TRIM71 TRIO TRPM1 TRPM2 TRPM5 TRPS1 TRPV2 TSC22D1 TSC22D4 TSNARE1 TSPAN15 TSPAN18 TTBK1 TTC33 TTC7A TTC7B TTC9 TTYH2 TTYH3 TUBB2A TUBGCP3 TULP1 TWIST2 TXLNB TXNRD1 TYRO3 UBASH3B UBR4 UNC13D UNC79 UPB1 UPF1 UPP2 UQCC4 USHBP1 USP31 USP35 USP45 USP7 UST UTF1 UTP11 UTP20 UVRAG UXS1 VAMP8 VANGL1 VARS1 VEZT VIL1 VIPR2 VNN1 VOPP1 VPS33B VPS37B VPS52 VTCN1 VTI1A VWA5B1 VWA7 VWC2L WDR37 WDR4 WDR45B WDR73 WDR97 WFDC1 WIPF3 WNK2 WNK4 WNT10A WNT3 WNT6 WNT7B WNT8B WNT9B WRAP73 WWOX XDH XKR6 XRRA1 XYLT1 YBX2 ZAP70 ZBTB12 ZBTB25 ZBTB46 ZC3H10 ZC3H11A ZC3H12D ZC3H18 ZC3H3 ZCCHC14 ZCCHC24 ZDHHC18 ZFHX4 ZFPM1 ZFTA ZFYVE28 ZHX2 ZMIZ1 ZNF358 ZNF362 ZNF423 ZNF467 ZNF469 ZNF490 ZNF536 ZNF541 ZNF668 ZNF75D ZNF787 ZNF800 ZNF827 ZNF831 ZSCAN5B
